Paper: PMC12153128 (part 2 of 9)
Gene lists read by software from the paper's tables and supplementary files (Rummagene). Names were converted to human gene symbols, whatever the organism studied; row order is not kept.

Column: 10020_2025_1266_MOESM3_ESM.xlsx-cluster13-gene
Genes (117): FILIP1, SDC2, CCRL2, TMEM176B, MFGE8, MARCKS, PLN, SOX5, DES, IFNGR2, PDZD2, ZEB2, P2RY14, LMCD1, MT-ATP6, LHFPL6, RARRES2, WASF3, EFHD2, COXFA4L2, ITGB1, RBP4, MYLK, ARPC1A, COL6A3, PCOLCE, LIMS1, ANGPTL2, ARPC1B, SMTN, CD248, MYL6, PRDX2, TPM4, GJC1, TGFB1I1, PAG1, EDNRA, MYO1B, PTEN, CNN3, ARHGEF17, GADD45A, NOTCH3, GUCY1B1, PRKG1, REM1, DRAP1, MT-ND1, HIBADH, FAT1, NCK2, PEAK1, PCDH18, TBX5, HIGD1B, COL4A1, SEPTIN7, SMARCD3, BGN, HEYL, WFDC1, TPM2, F2R, PPP1R12A, CHN1, TAGLN, PPIB, RASL12, DLC1, TBX3, PKIG, VASP, KCNJ8, EVA1B, GJA4, ADAP2, FERMT2, CAMK2N1, C1QL1, PEAR1, TMEM176A, COL6A1, CST3, SCARA5, SEPTIN4, F2RL2, ANXA6, ITGA1, NR2F1, PGM5, LGALS1, FAM162B, NES, LAMA4, ARHGAP42, CPM, TCF21, TBX4, APOE, PDE5A, GPC4, NR2F2, ACTA2, ARHGDIB, IGFBP7, YWHAB, MT-ND4, CALD1, MGST3, TNS1, PPP1R14A, ANTXR1, RGS5, CDH6, GUCY1A1, SEMA5A

Column: 10020_2025_1266_MOESM3_ESM.xlsx-cluster13-genes_no_LOC
Genes (123): GADD45A, GJC1, F2RL2, ARHGDIB, LAMA4, IFI27L1, DES, CHN1, LGALS1, CALD1, VASP, ARHGAP42, PDE5A, LHFPL6, NCK2, PGM5, PPP1R12A, TPM2, PEAK1, NR2F2, COXFA4L2, PPP1R14A, SELENOM, RBP4, MGST3, HEYL, CAMK2N1, ITGB1, MYLK, MYL6, TBX5, EDNRA, TCF21, COL6A3, ACTA2, ANGPTL2, ADAP2, GUCY1B1, PTEN, COL6A1, TUBA1A, YWHAB, PLN, ARPC1A, PDZD2, CPM, SCARA5, FAT1, GUCY1A1, PRKG1, TNS1, NOTCH3, EVA1B, P2RY14, MARCKS, WFDC1, COX4I2, ZEB2, SEMA5A, LIMS1, PRDX2, ITGA1, CRIM1, CD248, SEPTIN4, HIBADH, FERMT2, SDC2, GJA4, TBX3, ANXA6, FILIP1, SOX5, PAG1, RARRES2, SMARCD3, KCNJ8, MFGE8, CDH6, APOE, MYO1B, CA2, FAM162B, GPC4, IFNGR2, ARPC1B, PPIB, EFHD2, IGFBP7, SMTN, DRAP1, HIGD1B, PEAR1, NES, RASL12, NR2F1, PKIG, TGFB1I1, LMCD1, C1QL1, F2R, PCDH18, TAGLN, MT-ND4, REM1, PCOLCE, BGN, COL4A1, CST3, TPM4, ANTXR1, SEPTIN7, CNN3, ARHGEF17, RGS5, WASF3, TMEM176B, TBX4, DLC1, MT-ATP6, TMEM176A, MT-ND1, CCRL2

Column: 10020_2025_1266_MOESM3_ESM.xlsx-cluster14-gene
Genes (396): TTBK2, FBXO36, ROPN1, SMIM5, B3GNT4, TSTD1, MME, FAM161A, MYH14, HMGN3, LZTFL1, APLP2, SPAG1, MYBPHL, HYDIN, GOLGB1, ZC2HC1A, FAM81B, TTC21A, TBCEL, CHCHD10, TMEM212, CDKL4, CEP41, NEK1, LRRC46, DYNC2I1, ERICH3, PCM1, CEP126, IFT88, PCNX4, PRDX6, DZANK1, DDR1, MECOM, CCDC190, DRC12, GJB7, LRRIQ1, SMPD2, LDLRAD4, TST, GLCCI1, VAPA, EFHC1, ZBBX, TFF3, PRRG4, TMEM67, TOGARAM1, DNAAF1, CCDC88C, DNAH11, IGFBP5, TMEM107, EFCAB12, TPPP3, NSUN7, NNAT, MAPRE3, CCDC180, DNAH3, IQUB, SPAG17, PERP, DNAH9, BBS9, SAXO4, EPCAM, CIMIP2B, PROM1, MAL2, CCDC66, CCDC40, TEKT1, CCDC81, TNFRSF6B, PLCH1, CFAP100, RSPH4A, AKAP9, SPINT2, BTBD3, PLXNB1, TMEM238, HIPK1, MT-ND2, STRBP, TSPAN15, DYNLT4, CCP110, CAPS2, DNAH12, SPATA17, CLDN3, SYNE1, DNALI1, RSPH3, ARMC3, MT-ND4, IFT57, NECTIN3, KIF3A, IFT140, PLTP, ULK4, SPATA18, TSKU, RSPH14, AGBL2, DYNLL1, AKAP14, CLXN, SLC44A4, PPP5C, CCDC39, TSNAXIP1, NKX2-1, FAM216B, CFAP43, ODAD4, DCDC2B, GPR155, ARHGEF28, CNTRL, TSGA10, ODAD2, ODAD1, MAK, ROPN1L, DNAJB13, DNAH5, MOK, GALNT3, AK9, CFAP69, TMEM254, MAP1A, MT-ND3, DSG2, SOX9, VWA3A, ENKUR, DNAI4, LPCAT4, GTF2I, GAS2L2, ACSL1, HSPA4L, MORN3, SLAIN2, FLACC1, CIMAP1B, LCA5, RAMAC, KCNRG, ELOF1, DNAI2, FBXW9, TRIM37, DRC5, CCDC89, CLDN4, ORMDL2, TTC12, IFT81, TUBA4A, FAM149A, TEX9, SMIM19, POR, WWC2, MNS1, MGST1, ANK3, CC2D2A, PTPRF, MBD1, ALMS1, ING1, HYCC1, IFT38, PPP2R5C, DRC11, FHAD1, ZMYND10, KIF27, FANK1, CFAP144, DSP, CFAP47, DNAH10, CERKL, WDR54, PLXNB2, ANKRD66, IFT80, PBLD, ALDH1A1, RABL2B, IFT22, PPIL6, DNAH6, SAXO2, RIBC2, RSPH9, DNAH7, LRRC34, TMC4, ZNF474, DNAAF6, CCDC146, FOXJ1, CDC14A, SLC16A11, PRR29, CFAP251, MIA2, CDHR4, REV3L, PLPPR3, KRT8, RFX3, SLC5A3, AGBL5, NME9, LRRC71, NEK11, DYNLRB2, SPA17, MORN2, BCAS1, OSCP1, ALCAM, TIPE1, EFCAB6, UBE2U, WDR19, ELF3, ATXN2, ANKRD45, IQCC, CFAP54, CFB, CETN2, LDLRAD1, EMB, CDKL1, PACRG, ALDH2, SPAG8, STX19, IQCE, CFAP161, DNAI7, DTHD1, APOBEC4, CDKL2, DRC2, VMAC, DNAH2, ACSM3, PIH1D2, ATP13A3, LMO7, CFAP44, UBXN11, TACC2, FAM13A, DYNLT1, WDR6, SUN1, LRRC23, CSPP1, VMO1, SEMA3E, TOB1, TMEM52, KRT18, SPAG6, PTPN13, TTLL6, CFAP61, SLC26A2, TSPAN19, SNTN, DNAJC10, DYNLT2B, SYNE2, RSPH1, KLF5, INSR, MT-ND5, PRDX5, CCDC78, AQP4, LRGUK, EFCAB11, CFAP52, CEP290, ITPR2, LHB, MYB, SPATS1, CD55, EHF, ANXA1, UBXN10, CCDC138, CCDC181, DYNC2H1, RFX2, RP1, DEUP1, ADGB, FSIP1, PON1, CATIP, RIBC1, VWA3B, WDR38, SPEF1, SAMD15, RUVBL2, CIMAP3, DNAAF3, CALM2, CFAP210, MT-ND1, CCDC17, TEKT2, IFT74, STMND1, DRC3, DRC1, KIF9, CFAP263, CFAP70, MLF1, STK33, CFAP45, PRR15L, TSPAN1, WDR35, CKB, PCBD1, ARMC2, PCNT, IFT27, GPX2, DNAAF11, FAM227A, ERICH2, PIGQ, DRC9, IFT122, SPEF2, IZUMO4, EZR, CCDC170, CAPSL, WFDC2, RPGRIP1L, PON3, SOX2, DZIP1L, CDH1, RPGR, KIAA2012, EPHX1, FOXA1, CFAP20, LRRC10B, DNAI3, ENDOD1, OSBPL3, FAM229B, IFT54, AK7, SUGP2, FBXO15, TACSTD2, DPCD, PPFIBP2, IFT52, ST6GALNAC4, RBL2, NEK10, LARP1B, CCDC60, FSD1L, ECT2L, NBEAL1, DYDC2, ASRGL1

Column: 10020_2025_1266_MOESM3_ESM.xlsx-cluster14-genes_no_LOC
Genes (417): PTPN13, SLC5A3, EFCAB10, SUGP2, UBXN11, TBCEL, ZNF474, SMIM19, DNAH9, LRRC23, MLF1, DCDC2B, TMEM238, IFT57, AADAC, ARMC2, CATIP, ULK4, VWA3B, TACC3, EPCAM, SLC44A4, NBEAL1, RPGR, TEKT4, CCDC66, DNAI7, DCDC1, TPPP3, SLAIN2, LHB, LRRC34, LMO7, TSPAN1, ALDH1A1, SMPD2, FLACC1, FAM229B, CDHR4, TACSTD2, ARHGEF28, CRIM1, CAPS2, IFT81, CFAP69, MT-ND1, RP1, PERP, WFDC2, UBXN10, SOX9, MAPRE3, MT-ND4, DNAH6, HYCC1, NEK1, ACSM3, GOLGB1, ROPN1, TMT1A, CFAP97D2, CCDC88C, IFT88, CCDC170, DNAH10, PIH1D2, MT-ND2, POR, SEC14L3, PRDX6, TUBB4B, PLXNB2, PPP5C, RSPH14, DNAH7, WDR38, FOXA1, CFAP46, PON3, FBXO15, TMEM254, CCDC40, KIF3A, LRRC71, FAM227A, ENDOD1, RABL2B, CXCL17, TMC4, LRRIQ1, CCDC146, ST6GALNAC4, ANKRD66, DYNLT1, TSPAN15, SLC16A11, IGFBP5, CERKL, NEK10, PLXNB1, NSUN7, CCDC39, TST, CCDC181, CLXN, SAXO2, FSD1L, PCNT, REV3L, PLCH1, KRT19, FAM81B, DNAAF3, AK9, ODAD1, SLC26A2, ATP13A3, HIPK1, ALCAM, PIGQ, CHCHD10, ANKRD45, ANK3, AGBL2, EZR, CDKL2, ODAD4, ATXN2, FAM149A, KIAA2012, LARP1B, SYNE1, MORN3, DYNC2I1, NME9, TEKT1, TIPE1, CC2D2A, LRRC46, EFCAB11, PACRG, CFAP20, DZANK1, OSCP1, RSPH1, DNAI4, MBD1, LPCAT4, FSIP1, DNAAF6, DNAH2, ZMYND10, CEP290, SAXO4, FBXW9, SAMD15, CALM2, ANXA1, WDR6, SYNE2, IFT80, MAP1A, DRC11, DSG2, ITPR2, CKB, ORMDL2, TMEM212, CFAP100, CFAP144, HMGN3, DNAH11, AK7, IFT54, CCDC190, WDR35, WDR54, EFCAB6, ELOF1, FHAD1, CFAP263, DTHD1, DRC12, PRR15L, FANK1, IZUMO4, PCM1, NNAT, TMEM52, NKX2-1, ERICH3, DRC3, GJB7, UBE2U, PPIL6, CFAP43, RUVBL2, CAPSL, DYNLL1, DRC5, CCDC138, B3GNT4, CNTRL, ROPN1L, DYNLRB2, ACSL1, IFT122, CFB, SPA17, ASRGL1, LZTFL1, DSP, STK33, ALDH2, CLDN3, CIMAP3, RSPH3, MT-ND3, EFHC1, TOB1, HIGD1A, EHF, TOGARAM1, GAS2L2, LDLRAD1, RAMAC, SOX2, DEUP1, CFAP45, DPCD, KLF5, VMO1, ALMS1, ZBBX, TSGA10, DYNC2H1, IFT140, WWC2, TSNAXIP1, VAPA, RSPH9, SPAG6, DNAI3, CYP4B1, CEP126, TEX9, PRDX5, DNALI1, RIBC2, CD55, PLTP, FBXO36, DRC1, VMAC, INSR, CFAP210, CCDC81, DNAH5, SEMA3E, CDKL1, KIF27, KRT8, AQP4, PROM1, CDC14A, DNAAF1, CIMAP1B, RFX3, SPATA18, GTF2I, TRIM37, FOXJ1, ANXA8, KIF9, ECT2L, MNS1, GLCCI1, CFAP161, TUBA4A, SMIM5, MT-ND5, PLPPR3, CFAP61, DNAI2, PPP2R5C, SPAG8, PPFIBP2, TNFRSF6B, CFAP70, DNAH3, CDKL4, OSBPL3, DNAJC10, TSTD1, RPGRIP1L, DNAAF11, TTC21A, SPAG1, APOBEC4, TSKU, IQUB, FAM216B, IFT27, WDR19, CCDC180, ENKUR, GPR155, CFAP52, CCDC30, KRT18, DYNLT2B, PON1, PBLD, KCNRG, AGBL5, TMEM107, GPX2, CETN2, ZC2HC1A, CCDC17, PCBD1, SPINT2, DNAH12, TTC12, RIBC1, HYDIN, MAK, IFT38, BBS9, IQCE, STRBP, MYB, CES1, VWA3A, DZIP1L, CFAP44, PINLYP, CFAP47, LDLRAD4, PRRG4, CEP41, CSPP1, MYBPHL, FAM161A, ADGB, AKAP9, BTBD3, IQCC, GALNT3, CCDC89, AKAP14, NECTIN3, CIMIP2B, LRRC10B, DDR1, TMEM67, CFAP251, DYDC2, ARMC3, SNTN, CCP110, EPHX1, ING1, DYNLT4, TACC2, MME, RBL2, IFT22, DRC2, CCDC60, SPATS1, ELF3, FAM13A, HSPA4L, IFT52, ALDH3B1, STMND1, CFAP54, NEK11, SPATA17, LCA5, TSPAN19, LRRC9, EFCAB12, MORN2, ERICH2, CCDC78, TTLL6, DNAJB13, APLP2, PRR29, IFT74, TEKT2, RSPH4A, MIA2, SPAG17, STX19, LRGUK, EMB, ODAD2, MYH14, CDH1, PCNX4, BCAS1, MGST1, MAL2, RFX2, SUN1, SPEF2, MECOM, DRC9, CLDN4, MOK, TFF3, SPEF1, TTBK2, PTPRF

Column: 10020_2025_1266_MOESM3_ESM.xlsx-cluster15-gene
Genes (102): MITF, AMD1, IL33R, DNAJA4, MCL1, BTG2, ORAI2, S100A11, TH, RGS1, DENND4A, ARHGDIB, ACSL4, LITAF, LMNA, RNASE4, LAT, MCTP1, DDX5, BTG1, STXBP5, REL, ADGRE5, ZEB2, NFKBIZ, LAPTM5, HPGDS, ODC1, TPSB2, CSRNP1, CCDC88A, MS4A2, SRGN, ATF4, DDIT4, FTL, ANKIB1, SYNE2, VWA5A, INPP4B, VNN2, HSP90AA1, TUT4, CD37, RAB27B, KLF6, GPM6A, SFPQ, NIBAN1, METRNL, FCER1A, EIF1, JUN, ELL2, HNRNPH1, NFKB1, PIP4K2A, CACNA1D, DNAJB1, DUSP1, ANXA1, FCER1G, PTPRC, DUSP6, LTC4S, DENND1B, PABPC1, TNFAIP8, CD44, NFKBIA, CAB39, PTGS1, OTULINL, GNPTAB, SAMSN1, IQCN, CSTB, RAB32, IL18, HERPUD1, AHR, KIT, RAPGEF2, HSPA8, LCP2, EXTL3, HSPH1, HSPD1, SLC5A3, ATF3, TRA2B, LCP1, BASP1, BIRC3, SRSF5, SLC45A3, ALOX5AP, EIF5, S100A10, DOCK10, PNRC1, UBB

Column: 10020_2025_1266_MOESM3_ESM.xlsx-cluster15-genes_no_LOC
Genes (104): LCP1, LCP2, CSTB, CCDC88A, CD37, EIF5, S100A11, EXTL3, IL33R, SYNE2, KIT, VNN2, HSP90AA1, HPGDS, MCTP1, REL, LTC4S, RAB32, GPM6A, CSRNP1, INPP4B, NFKBIA, DUSP6, JUN, ZEB2, ORAI2, BTG1, LAT, BTG2, METRNL, MITF, ANXA1, DUSP1, DDIT4, GNPTAB, IQCN, DENND1B, LMNA, BIRC3, AHR, CD44, SRGN, ITPRID2, CAB39, DNAJA4, UBB, TPSB2, ACSL4, STXBP5, SRSF5, HSPH1, ELL2, RNASE4, SAMSN1, PTPRC, PABPC1, RGS1, FTL, HNRNPH1, RAPGEF2, ATF3, FCER1G, LITAF, NFKBIZ, KLF6, PIP4K2A, HSPA8, ODC1, RAB27B, ALOX5AP, ARHGDIB, FOSL2, NFKB1, TNFAIP8, FCER1A, ANKIB1, ATF4, DOCK10, NIBAN1, EIF1, LAPTM5, PTGS1, BASP1, DNAJB1, TUT4, SLC5A3, HERPUD1, HSPD1, CACNA1D, MS4A2, S100A10, SFPQ, DENND4A, VWA5A, OTULINL, TRA2B, PNRC1, ADGRE5, DDX5, AMD1, MCL1, IL18, SLC45A3, TH

Column: 10020_2025_1266_MOESM3_ESM.xlsx-cluster16-gene
Genes (164): GNG11, HYAL2, TMEM123, PDPN, TPM4, TSPAN18, RAMP2, SEMA6A, ITGB4, RELN, NID2, LAYN, EPHB4, EHD4, PYGO2, CAVIN2, FLT4, PI15, PRKCZ, TSHZ2, SNX2, GALNT1, ADORA2B, CALML4, GPM6A, EMP1, ABI3BP, KDR, FLRT2, PLSCR4, MUSTN1, TIPE3, CD200, RALB, VIM, CCDC80, NOTCH1, RARRES2, TSPAN5, LAMC1, DLG1, NR2F1, SNTB2, SEMA3D, STRN, GPX1, LAP3, NFAT5, PDLIM4, RAB11FIP5, DPYSL3, DOCK6, MAGI1, PROCR, PEAR1, PTGFRN, CALM2, MAP3K1, LTBP1, ARL4A, TLL1, ADIRF, PROX1, OSMR, FGL2, IPO11, ANXA2, CDH13, PPFIBP1, TNXB, ARRB1, KLHL4, MTSS1, SLCO2B1, NR2F2, ELK3, MYLIP, CDC42EP5, BTBD3, THY1, S100A10, PLCG1, WLS, MANSC1, ADD3, MMRN1, PIEZO2, SEPTIN9, EMCN, RAB11A, ITGA9, NRP2, MDFIC, TMEM61, PKHD1L1, SHE, LAMB1, SMYD2, LYVE1, F8, LMO2, CLEC3B, PARD6G, TFPI, MAP4K5, LAMA4, GPCPD1, FAM174B, SFRP1, TGM2, CCDC88A, GJA1, HSPB8, FRMD4B, IFNGR1, EDNRB, COL18A1, MARCKSL1, ADGRL4, RBMS2, PLPP1, FSCN1, HOXD9, KCTD12, SCN1B, FBN1, PCSK6, TCN2, PTPN14, PRSS23, SEMA3A, ITGA6, SMAD1, RASGRP3, PAM, PTN, ECSCR, RHOJ, CD9, PGM5, ADAM10, TIMP1, SLC39A14, AKAP12, NHSL2, CCDC50, HOMER3, S100A16, TIMP2, CORO1C, IGFBP5, FAM43A, MAN2A1, CCL21, NXN, APLP2, DTX1, DAP, YPEL2, UTRN, IGF1, DENND4A, CNKSR3, MAP4K2

Column: 10020_2025_1266_MOESM3_ESM.xlsx-cluster16-genes_no_LOC
Genes (170): TIMP1, MDFIC, S100A10, MARCKSL1, APLP2, STAB1, HYAL2, CNKSR3, SHE, YPEL2, DAP, RBMS2, S100A16, CALML4, NID2, ADIRF, FBN1, TSHZ2, SEMA3D, TMEM61, RAB11FIP5, CLU, RARRES2, PARD6G, LMO2, PRSS23, DTX1, TPM4, MYLIP, LYVE1, FLRT2, MAN2A1, IFNGR1, EMCN, TSPAN18, ANXA2, FGL2, CAVIN2, GJA1, SEMA6A, EPHB4, PGM5, TNXB, CDH13, GNG11, PTN, MAP4K2, TMEM123, PPFIBP1, DLG1, DOCK6, AKAP12, KDR, KCTD12, MT2A, NR2F2, PROX1, IGF1, CCL21, UTRN, NHSL2, VIM, PRKCZ, COL18A1, FAM174B, RAB11A, ADAM10, ABI3BP, THY1, GPCPD1, CCDC80, ARL4A, CCDC88A, SNX2, NR2F1, RHOJ, CD9, MUSTN1, RAMP2, RALB, DPYSL3, SFRP1, TFPI, PIEZO2, GPM6A, FLT4, ADGRL4, TSPAN5, TIPE3, PDLIM4, FRMD4B, DENND4A, SCN1B, ECSCR, CSGALNACT1, LAMB1, PLPP1, PEAR1, MAP3K1, EDNRB, FSCN1, SNTB2, LAP3, SMYD2, F8, MTSS1, LTBP1, TIMP2, MAP4K5, HOMER3, SLCO2B1, PLCG1, ADORA2B, EHD4, CORO1C, KLHL4, OSMR, CLEC3B, ITGA9, NXN, HSPB8, TLL1, PAM, SMAD1, ITGB4, SLAMF9, NRP2, IGFBP5, SEMA3A, EMP1, IPO11, NSG1, GPX1, PLSCR4, CDC42EP5, SEPTIN9, ADD3, NFAT5, TGM2, GALNT1, CCDC50, HOXD9, PDPN, RASGRP3, ITGA6, LAYN, PCSK6, PTGFRN, BTBD3, LAMA4, NOTCH1, MANSC1, RELN, PYGO2, STRN, PTPN14, TCN2, PI15, MAGI1, PROCR, LAMC1, CALM2, MMRN1, CD200, WLS, ARRB1, PKHD1L1, FAM43A, ELK3, SLC39A14

Column: 10020_2025_1266_MOESM3_ESM.xlsx-cluster17-gene
Genes (26): CHL1, TSPAN15, ANK3, CD59, SFRP5, PMP22, PDLIM4, EGFL8, GPM6B, DAG1, TSC22D4, MATN2, CDH19, S100A4, FGL2, VIM, MARCKS, COL3A1, PDK4, CST3, PRNP, APOD, COL5A3, ABCA10, SCN7A, NRXN1

Column: 10020_2025_1266_MOESM3_ESM.xlsx-cluster17-genes_no_LOC
Genes (28): CD59, PDLIM4, MAL, APOD, S100A4, CDH19, CST3, COL3A1, NRXN1, VIM, PRNP, FGL2, TSC22D4, GPM6B, PMP22, ANK3, TSPAN15, COL5A3, FXYD1, DAG1, SCN7A, EGFL8, ABCA10, MARCKS, CHL1, SFRP5, PDK4, MATN2

Column: 10020_2025_1266_MOESM3_ESM.xlsx-cluster18-gene
Genes (215): ENO3, PDCD5, SMDT1, SMPX, NDUFA1, RCAN2, FIS1, MDH2, LIMS2, ATP5PD, VDAC2, NDUFV2, NDUFS8, FAM162A, MYL4, GOT2, ALDOA, NEXN, NUTF2, RYR2, NDUFS5, PGAM2, ATP5MC2, SDHB, TNNC1, NDUFB8, CAP2, C1QBP, ATP5PF, TRDN, CHCHD3, TPM2, MYL2, NDUFB1, FTH1, ANK1, HACD1, GMPR, ACO2, TCAP, CCDC69, MPC2, TPI1, PDLIM1, PGK1, PGP, PAM, MAP1LC3B, FUOM, AAMDC, NDUFA7, NDUFC2, HSDL2, MLIP, NDUFV1, CITED1, CSDC2, NDUFB5, ATP5MG, ATP5F1D, BSG, VDAC3, IDH3A, PLN, NDUFB6, TMOD1, AK3, SH3BGR, CHCHD2, PPDPF, ADPRHL1, ATP2A2, CISD1, NDUFA8, CAV3, SH3KBP1, BLOC1S1, SLC25A4, ACTA1, UQCRH, ART3, BOLA3, CCNG1, TIMM8B, NDUFB3, SLN, MB, SLC25A3, NDUFA9, APOBEC2, CAST, DES, TESC, NDUFA11, NDUFB4, NDUFA2, PRDX2, IDH2, ATP5MF, MYZAP, DSTN, DRAP1, SAMM50, SDHC, CHPT1, CSRP3, DLAT, PDHB, LYNX1, CALM3, NKX2-5, LAMTOR5, FHL2, SDHA, ROMO1, IMMT, EEF1A2, MLF1, SELENOW, COX5A, TTN, TRIM54, MGST3, NDUFA6, GAPDH, DLD, NDUFA5, NDUFV3, LDHB, NDUFA12, NDUFB2, NAA20, SERF2, KLHL41, TNNT2, ACTN2, PNMT, ANKRD1, SDHD, NPPA, TNNI3, NEBL, SUCLG1, COQ10A, GPX4, NIPSNAP2, PDLIM5, GYPC, HSPB1, CHCHD10, ACADVL, MYLK3, ATP5F1B, ATP5PB, HIGD2A, NDUFB11, MCEE, NDUFS4, ETFA, TRIM55, PTPMT1, COXFA4, TRIM63, NMRK2, CFL2, HAND2, NOL7, NDUFB9, LDB3, ATP5F1C, MYBPC3, MDH1, ATP5MC3, SLIRP, ACTC1, SAP18, VDAC1, NDUFC1, ATP5MC1, AIFM1, YBX1, MPC1, TXN2, EMC2, NDUFB7, MYBPC2, ECHS1, MYOZ2, CRYAB, MYL7, IDH3B, CKM, NDUFS2, NDUFS7, NDUFA13, HSPB2, S100A1, PARK7, SLMAP, ATP5ME, NDUFA3, ETFB, NDUFS3, ATP5PO, TPM1, GHITM, TMEM126A, HADHA, SUCLG2, NDUFB10, ATP5F1A, ACYP2, GOT1, FHL1, FABP3

Column: 10020_2025_1266_MOESM3_ESM.xlsx-cluster18-genes_no_LOC
Genes (241): TIMM8B, MYBPC3, NDUFA5, NDUFS4, NKX2-5, GAPDH, TMEM126A, MYBPC2, SELENOW, CITED1, PDE4DIP, LDHB, NDUFC1, TMOD1, MLIP, ETFA, IDH3B, NDUFA9, MDH1, NDUFB9, KLHL41, SERF2, NDUFA12, PLN, NDUFB2, ROMO1, NDUFS5, SDHC, ENO3, TRIM54, CALM3, OR8S1, DLD, VDAC3, HSPB2, UQCRC2, SMPX, PPDPF, NAA20, NDUFA3, CRYAB, NDUFS7, CHCHD3, FUOM, CYC1, NIPSNAP2, IDH3A, CHCHD2, GHITM, SORBS2, NDUFB10, ATP5PF, UQCRQ, VDAC2, SUCLG2, NDUFA2, S100A1, FTH1, TTN, PGK1, MLF1, ACADVL, SUCLG1, DLAT, PGAM2, CFL2, ATP5F1D, CHCHD10, CAV3, NDUFA11, ATP5F1B, FHL1, UQCRH, IMMT, FAM162A, NDUFB6, COQ10A, UQCRB, NDUFV1, ANK1, NPPA, ECHS1, MYZAP, PRDX2, SDHB, FHL2, ADPRHL1, COX7A1, TPI1, MYOZ2, COX17, VDAC1, SDHD, PARP6, TRIM63, COX5B, NDUFB1, NDUFS8, TNNT2, TXN2, MB, NDUFAB1, BOLA3, GPX4, ATP2A2, NUTF2, ATP5MK, SLC25A3, PNMT, NDUFV2, MAP1LC3B, MDH2, YBX1, ALDOA, BSG, SLIRP, TPM1, HSPB1, NDUFA1, NEXN, FXYD1, TNNC1, COX7B, AIFM1, TRIM55, TESC, ATP5IF1, ART3, AK3, UQCR10, NDUFB8, ATP5ME, PTPMT1, IDH2, GOT2, ATP5MC1, GYPC, ATP5MC2, UQCRC1, PAM, SH3BGR, ACTA1, ATP5PB, GMPR, TPM2, NMRK2, EMC2, CISD1, ACTN2, TNNI3, GOT1, NDUFC2, DSTN, NDUFS3, C1QBP, NDUFA8, UQCR11, MYLK3, LIMS2, NDUFS2, APOBEC2, AAMDC, SLMAP, HAND2, MPC2, PDCD5, HSDL2, FABP3, ATP5F1A, NDUFV3, MGST3, NDUFB3, COX5A, PARK7, ATP5PO, ACYP2, SAP18, FIS1, CSRP3, PDLIM5, HIGD2A, PDHB, PDLIM1, ATP5F1C, CAP2, NDUFA7, CCDC69, RCAN2, ACTC1, TCAP, COX4I1, DRAP1, DES, ATP5MF, NEBL, ATP5MG, LDB3, CAST, EEF1A2, NOL7, ETFB, MYL4, RYR2, ATP5MC3, LYNX1, CSDC2, CCNG1, ACO2, COXFA4, LAMTOR5, ATP5F1E, CKM, TRDN, SH3KBP1, NDUFB11, HACD1, MCEE, HADHA, SMDT1, COX20, MYO6, SAMM50, CHPT1, ANKRD1, CORO7, NDUFB5, MYL7, NDUFA13, NDUFB4, BLOC1S1, SLN, NDUFB7, COX6B1, NDUFA6, MPC1, ATP5PD, PGP, SLC25A4, SDHA, MYL2, CYCS

Column: 10020_2025_1266_MOESM4_ESM.xlsx-cluster0-gene
Genes (60): AQP5, TPD52L1, LIMA1, TNFRSF19, CA8, SLC39A8, SLC28A3, GCNT1, GNE, CLDN22, ELAPOR1, SRP54, AHCYL2, GATM, PIGR, PDGFC, SCGB3A2, AFF1, OAT, CD55, XBP1, TSPAN3, HBS1L, SLC12A2, BTG2, ARFGEF3, TM4SF18, HSPA13, RTN3, LYSMD3, PGM3, NCOA7, NUPR1, SLC15A2, PDLIM5, SLC31A2, TRAM1, TNS4, TAX1BP1, KLF5, ACSS3, CLEC2D, ETV1, ITGA6, FCGBP, PGLYRP1, ACSM3, CREB3L4, ELF5, PALMD, ETNK1, NEBL, SLC60A1, DPP4, F5, EHF, LTF, SPDEF, PIK3C2G, GCAT

Column: 10020_2025_1266_MOESM4_ESM.xlsx-cluster0-genes_no_LOC
Genes (62): ARFGEF3, SLC28A3, TSPAN3, DMBT1, NEBL, SLC12A2, SLC60A1, NUPR1, DPP4, HSPA13, F5, HBS1L, EHF, PGLYRP1, SPDEF, PALMD, TNS4, XBP1, TPD52L1, AQP5, ETV1, LYSMD3, TNFRSF19, SLC15A2, AFF1, LTF, SCGB3A2, PGM3, GATM, CLDN22, PDGFC, TM4SF18, GCNT1, NCOA7, KLF5, CREB3L4, OAT, AHCYL2, CD46, ACSM3, FCGBP, BTG2, PDLIM5, GNE, CD55, TAX1BP1, ETNK1, PIGR, ACSS3, CLEC2D, PIK3C2G, ELAPOR1, SLC39A8, RTN3, LIMA1, GCAT, ELF5, CA8, TRAM1, SRP54, ITGA6, SLC31A2

Column: 10020_2025_1266_MOESM4_ESM.xlsx-cluster1-gene
Genes (48): IFITM3, NKX2-1, NPNT, GPX1, ALAS1, CDC42EP5, GPRC5A, PTPN13, AGER, SFTPB, EPDR1, NPC2, POR, SNRPD2, DSTN, KRT8, BMP3, SFTPD, PFN1, YBX1, LGALS3, TLCD2, SFTA2, SFTPA1, PON3, PRDX5, MME, SCNN1B, FMO2, S100A11, TAGLN2, KRT7, SERF2, CLDN10, GSTA1, PRDX6, TST, TPM1, NIBAN1, GSTT2B, CTSH, HOPX, ALDH2, TXN, FTL, PTMA, MIF, PSMB6

Column: 10020_2025_1266_MOESM4_ESM.xlsx-cluster1-genes_no_LOC
Genes (52): POR, SFTPD, NPC2, PTMA, GPX1, ALDH2, FTL, NPNT, ATP5F1E, PFN1, KRT8, SFTA2, PRDX6, CTSH, GSTA1, LGALS3, PSMB6, AGER, IFITM3, KRT7, RPS28, TAGLN2, MIF, SFTPB, S100A11, ALAS1, PTPN13, RPL14, PON3, HOPX, SCNN1B, PRDX5, TST, MME, TXN, BMP3, TPM1, EPDR1, TLCD2, SNRPD2, FMO2, DSTN, GSTT2B, SFTPA1, CXCL17, SERF2, YBX1, GPRC5A, NIBAN1, CDC42EP5, CLDN10, NKX2-1

Column: 10020_2025_1266_MOESM4_ESM.xlsx-cluster2-gene
Genes (143): PPFIBP2, B2M, KRT7, CREB5, PHLDA1, RAP1B, SLC6A14, RNF130, RNF19A, BPIFB1, FCGBP, DHRS7, RNASE4, APP, S100A2, CD59, REEP3, IFNGR1, RAB11FIP1, FTH1, TIMP1, GABARAPL1, SYNE2, RASA2, MAPK13, S100A10, TM4SF18, PMAIP1, DDAH2, RELL1, LMNA, S100A11, STK3, PDCD4, LITAF, TPM1, NCALD, MLPH, EHF, F11R, NFE2L2, TMSB4X, H3-3B, FOXC1, CITED4, TAX1BP1, ROGDI, ADGRG2, OAT, YWHAQ, RDH10, GMDS, PTBP3, CDC42BPA, CD24, ITM2B, PPP1CB, C1QTNF5, SDC4, MARCKS, GSN, CDH1, ITPKC, CD9, SELENOP, YWHAZ, CTH, SLC39A8, EMB, TGIF1, RASAL2, IL18, PERP, CTNNA1, ELF5, CLDN3, MSLN, TACSTD2, AHNAK, KRT15, ITPR2, ENPP3, ANXA3, CXADR, NENF, THBS1, CLSTN1, SLC25A4, TFCP2L1, PROM1, SLC28A3, TFF3, MAOA, ALDOA, EMP1, JMJD1C, CLIC1, CASP6, WFDC2, ABI3BP, S100A9, ATP1B1, OSBPL8, PRSS22, ICAM1, S100A14, PABPC1, EIF4G2, SAT1, CLDN7, ACSL3, CALD1, ZG16B, APOE, TMX1, PDGFC, FN1, NDFIP1, LIMA1, GLUL, NPDC1, PDLIM4, CCNI, TNFRSF12A, F2RL1, CREG1, CST3, CLDN4, CFI, SEC11A, TSTD1, CREM, AREG, UGCG, LTF, CLDN8, PPDPF, ARID5A, KCNK1, ANXA1, GALNT1, EIF1, SOX9

Column: 10020_2025_1266_MOESM4_ESM.xlsx-cluster2-genes_no_LOC
Genes (153): LITAF, ANXA3, GSN, CLDN7, YWHAQ, TFF3, ITPKC, S100A9, NDFIP1, H3-3B, RELL1, UGCG, CLSTN1, CD59, DDAH2, SLC39A8, IFNGR1, PROM1, EIF4G2, ELF5, MSLN, SLC28A3, TIMP1, CREB5, CTH, ICAM1, GLUL, CD24, C1QTNF5, PDCD4, PERP, GMDS, PDLIM4, CFI, PDGFC, CDH1, SDC4, PMAIP1, PHLDA1, APOE, EHF, NPDC1, RNF19A, SORBS2, ANXA1, EMB, TPM1, F11R, NFE2L2, KRT15, SLC25A4, S100A14, MARCKS, KRT7, TMSB4X, ATP1B1, CTNNA1, CREG1, CASP6, PPFIBP2, ENPP3, TSTD1, CCNI, NENF, CLIC1, TM4SF18, MLPH, CLDN8, DHRS7, AREG, THBS1, EMP1, F2RL1, PABPC1, OSBPL8, ACSL3, RAP1B, TUBA1A, JMJD1C, PPDPF, ABI3BP, OAT, RDH10, TUBA1C, CLU, ZG16B, APP, KCNK1, RAB11FIP1, IL18, FN1, WFDC2, CD9, KRT19, CITED4, TAX1BP1, LMNA, CST3, TACSTD2, LTF, S100A10, S100A2, TFCP2L1, SELENOP, ARID5A, GALNT1, ROGDI, FOXC1, CREM, SLC6A14, STK3, YWHAZ, CALD1, B2M, TMX1, PPP1CB, MAOA, LIMA1, AHNAK, SEC11A, GNG12, BPIFB1, SYNE2, TUBB2A, CLDN3, RASAL2, GABARAPL1, SAT1, FXYD6, NCALD, SOX9, TGIF1, TUBB4B, ALDOA, PTBP3, CLDN4, ADGRG2, MAPK13, TNFRSF12A, PRSS22, ITM2B, EIF1, FTH1, RNF130, ITPR2, MUC16, S100A11, RNASE4, FCGBP, CXADR, CDC42BPA, RASA2, REEP3

Column: 10020_2025_1266_MOESM4_ESM.xlsx-cluster3-gene
Genes (68): KNG1, SERPINE2, TFF3, UGDH, ALAS1, PRDX5, POR, PTGR1, BACE2, EPAS1, CKB, TST, GSTA1, GSTM3, ELOVL5, GLIPR2, GSN, ALDH1A1, AGR2, AQP3, CDC42EP5, SLC16A13, SFTPB, RAMP1, IFITM3, PLS1, CYP2A6, TSPAN1, SDR16C5, PDZK1IP1, SERINC2, CHEK1, SLC26A2, FMO3, PON1, LENG9, TSKU, VMO1, TCN1, FXYD3, MUC1, LGMN, SNX2, SSR4, ADI1, SCNN1B, S100A13, PRDX6, GSTP1, CFB, NIBAN1, PON3, AQP4, WFDC2, SLC16A11, UGT2A1, SLC44A4, BMP3, GTF2IRD1, PPP1R14D, SCGB1A1, GMNN, LPO, SQOR, PRXL2B, SLC5A5, ATP6V1C2, IGFBP5

Column: 10020_2025_1266_MOESM4_ESM.xlsx-cluster3-genes_no_LOC
Genes (79): EPAS1, PPP1R14D, SQOR, UGT2A1, TSPAN1, GSTA4, SCNN1B, CXCL17, LGALS9, IFITM3, POR, VMO1, BMP3, TSKU, RAB3D, PPP1R14C, GSN, IFITM1, PRDX6, UGDH, FXYD3, S100A13, KNG1, PRDX5, SCGB1A1, GSTA1, FMO3, TST, SDR16C5, SLC44A4, GSTM3, PTGR1, CFB, CKB, GSTP1, LENG9, GTF2IRD1, KRT19, SLC5A5, LGMN, PDZK1IP1, RAMP1, CDC42EP5, CYP2A6, AQP3, ALDH1A1, ELOVL5, AQP4, TFF3, MUC16, PON3, ATP6V1C2, MUC1, SLC16A11, SLC16A13, CHEK1, NIBAN1, SLC26A2, PLS1, PRXL2B, PON1, GLIPR2, CES1, UPK3BL1, RPL27A, GMNN, AGR2, SERINC2, ALAS1, ADI1, SNX2, BACE2, SSR4, LPO, WFDC2, IGFBP5, TCN1, SERPINE2, SFTPB

Column: 10020_2025_1266_MOESM4_ESM.xlsx-cluster4-gene
Genes (34): CAV2, WFDC1, ETS1, VIM, CLEC3B, ELN, RGCC, SPARCL1, CALM1, RARRES2, TCF4, AHNAK, EPAS1, AKAP12, IGF2, SPARC, MSN, ID3, COL4A1, ID1, SRGN, PECAM1, S1PR1, ZEB2, APOE, RAMP2, KLF2, GNG11, TIMP1, B2M, ADIRF, IGFBP6, PMP22, TBX3

Column: 10020_2025_1266_MOESM4_ESM.xlsx-cluster4-genes_no_LOC
Genes (37): COL4A2, S1PR1, TCF4, CLEC3B, VIM, SPARCL1, RARRES2, APOE, TBX3, KLF2, RGCC, ETS1, EPAS1, TIMP1, ELN, IGFBP6, AHNAK, AKAP12, ADIRF, IGF2, PECAM1, COL4A1, SPARC, MSN, CAV2, RAMP2, ZEB2, GNG11, SRGN, PALM2AKAP2, CALM1, ID1, WFDC1, TUBA1A, B2M, ID3, PMP22

Column: 10020_2025_1266_MOESM4_ESM.xlsx-cluster5-gene
Genes (527): CKS1B, EEF2KMT, EIF3K, SMIM20, ALDH2, ETFRF1, GPD1, SCPEP1, BOLA3, SDHAF2, SIK1, KLB, SERF2, ABHD11, SAMM50, RAB11A, LAMTOR5, LDHB, FH, CFL2, CRAT, PFDN2, NDUFB5, CHCHD5, ACAT1, MT-ND3, TMEM25, PPP2R1A, NDUFV1, PFKFB4, SLC3A2, TPRG1L, UCP2, TCP1, PSMC6, GTF2A2, VTI1B, GRB10, ACYP2, BRI3, RRAS, SORBS1, MSRB1, HMOX1, SLCO3A1, TUFM, NDUFV3, ACADL, MPST, ROMO1, PHYH, RARRES2, PSMG2, NDUFS5, SCP2, FXR1, CIDEC, CHPT1, FAM229B, CCT7, HADHB, TPT1, ACSL4, UBAC1, AHCYL1, C7, NUDT8, ALAD, MT-ND5, ATP5PF, HAGH, ALDOA, AKR1A1, APCDD1, UBE2F, NAA20, PLSCR4, GPAT4, DIO2, WDR45, INSIG1, DLD, IDH3A, MDH2, DMAC2L, VAT1, ATP5MC1, ERICH4, OXCT1, DESI2, SH3GL1, CAT, CCT3, PPP1R1B, PDXK, ENO1, SOD2, DDIT4, NDUFB2, USP40, HADHA, STOML2, CHCHD3, IL20RA, NAA50, ADIG, NDUFC1, GHR, ALDH9A1, CCDC69, NDUFS3, TOMM20, GPM6B, MACROD1, ODC1, ATP5PO, AMACR, HIBADH, UBXN6, CMC1, UBE2D4, COQ9, CMBL, NDUFB9, AIRE, NAA10, SLC25A3, EIF1, GRPEL1, IGF1, LGALS1, NFIA, PPP1R1A, MECR, IDH3G, PTRHD1, VEGFB, PNPLA2, IMMT, DNAJC2, EIF4B, ATP6V0D1, SDHD, TALDO1, MPC2, TSPO, ANXA6, CRYZ, NFU1, COPS8, FAM162A, POLR2I, CAVIN2, CDPF1, BCKDHB, PARK7, BNIP3, BSCL2, AK3, YPEL3, MCEE, SRXN1, ACSL1, TSKS, HSPB8, TBC1D20, NAMPT, MAP7D3, NDUFB1, PRKG1, FABP5, REXO2, LIPE, EHHADH, PDK4, LRPPRC, TSACC, HSPD1, MGST1, ISCU, ECI2, RPIA, TRARG1, TMEM256, SDS, EMC3, IDH3B, CISD1, FITM2, NDUFA3, GPD2, AGPAT2, ME1, CIAO2A, NDUFA12, USF2, HIGD2A, PPP1R14B, SESN1, ADIPOQ, PGD, GLRX2, MT-ATP6, DCAF8, ITPK1, NDUFA2, MDH1, MPP1, ETFDH, SRA1, MCTS1, TMEM147, CS, ACAA2, ECI1, SMARCA5, NR1H3, PPARG, CDK8, EEF1D, HSDL2, UBE2M, COMMD6, CDV3, CMPK1, COL4A1, PSMD8, GABARAP, HTATIP2, ACOX2, NDUFA1, CYB5A, COQ5, MKKS, UCP1, ATP5MF, CSRP2, PITPNA, HEBP2, TPI1, ACOT9, EEF1A1, PHOSPHO2, FOXO1, CCDC107, LARP6, NDUFS7, FIS1, PRG4, PROCR, GAPDH, NDUFC2, PIN1, PDE3B, MOSPD1, GPI, NDUFA8, ADRB3, PSPH, PCCB, NNT, CSTB, CTSZ, ADK, AQP7, ZSWIM7, YBX1, TXN2, MT-ND4L, THEM4, FHL1, ACSM1, ELOVL6, NIT1, DNAJA3, STOM, GPX4, CLPP, UGP2, ECHS1, AIFM1, OAF, POSTN, NDUFB7, SDHB, GRAMD2B, PSMC3, AOX1, RAB1B, PCCA, HADH, AGPAT3, PLIN2, ATP5MG, MGST3, GOT1, ETFA, SUCLG2, RABAC1, MYBPC2, GLUL, DLST, MIF, CRIPT, TMEM135, MTFR1, RAN, COX5A, CDKN1C, HSPA9, SLC25A19, RTN4, CIDEA, DUT, TSC22D3, DUSP23, HSD17B4, KARS1, COQ7, FGL1, LRRC47, TMEM126A, SLC27A6, AVPI1, LPIN1, NDUFB11, NTRK2, NACA, NIPSNAP2, OAZ1, ACO2, GFPT2, DNAJC19, EPHX2, TRAPPC2L, FUNDC2, PLIN1, SMARCD3, NDUFB3, MT-ND1, EIF3F, NDUFV2, PSMB1, ATP6V0B, DLC1, WASHC3, CCT2, ALDH6A1, PGK1, MT-ATP8, POMP, ACADVL, ATP5ME, NPM1, BLVRA, PRKAR2B, PCK2, MAP1LC3A, SETD7, AIMP1, EIF2S3, CIAO2B, HSD17B10, IMPA2, CHCHD2, FABP4, TTPA, NUDT4, ST13, TIMM10, ETHE1, PLOD2, ASCC1, UBE2B, NDUFA13, PARVA, SNRPD2, ECH1, ISOC1, ARPC3, F2RL2, C1QBP, CHCHD10, TCF21, LSM8, NME4, LAMB1, DCTN2, ACSF2, GCAT, NCOA4, LPL, FKBP5, TIMM17A, POLE4, MT-ND4, RACK1, ATP5F1D, CISD3, CDC123, PRELID3B, SUCLG1, FTH1, BTF3, SGK2, UQCRH, EIF4EBP1, FABP3, SLIRP, NDUFA6, AIFM2, PC, PYGL, NDUFS1, EIF3M, PGPEP1, ATP5F1C, RBX1, TGM2, ACADS, PSMA2, KRCC1, TOMM5, MYL6, TFPI2, ATP5PD, SDHA, CCDC167, NDUFB8, GPX3, PHPT1, MFF, ADIRF, TBCA, ENY2, VDAC1, COQ8A, ATP5MC2, POPDC3, DHRS7, SEPHS2, GALK1, MICOS10, HSPB1, ATPAF1, ATP5F1B, NDUFS2, EIF3G, CCDC112, AAMDC, VDAC2, LAP3, NIPSNAP3A, ATP5F1A, NDUFB4, MAF1, PPM1M, HMGCL, STX12, PEDS1, BTF3L4, LAMTOR2, AUH, COXFA4, NONO, EIF1AX, RGCC, ZDHHC2, ACSS1, RXRG, PTGES2, ATP5PB, LYRM2, FMO3, UBXN1, FTL, MAP1LC3B, NEIL2, ATP5MC3, AK2, PTP4A2, HINT2, VDAC3, SLC25A4, SDHC, TACC1, SSU72, CPN2, GSTM3, MTCH2, AMDHD2, NDUFA7, GHITM, APIP, DNAJC7, CHCHD4, NDUFS8, SNRPG, SLC7A8, MIF4GD, ABHD5, CCNG1, NDUFB6, GRHPR, PDHX, ACBD5, EEF1B2, TMEM120A, ETFB, POLDIP2, PICALM, SLC48A1, ID1, MT-ND2, PEA15, DIXDC1, COPS3, FAH, NDUFA5, ADIPOR2, VIM, GK, PDHB, NDUFS4, GOT2, ZFAND5, PTEN
